Paper: PMC7285416
Gene lists read by software from the paper's tables and supplementary files (Rummagene). Names were converted to human gene symbols, whatever the organism studied; row order is not kept.

Column: 2510951.f1.xlsx-Mega-anlaysis-geneName
Caption: (1) GSEA1 and GAEA2 present GSEA results for the genes within Figure 2 and Figure 3, respectively. (2) Mega-analysis presents the mega-analysis results for PPARG gene and its driven genes within the Figure 2 and Figure 3. (3) Partial_Mega-analysis presents the partial mega-analysis results for PPARG; (4) LSCC_diagnostic network presents the reference information for the network presented in Figure 2. (4) LSCC_prognostic network presents the reference information for the network presented in Figure 3  Click here for additional data file
Genes (24): ACE, ACKR3, ANGPT1, CFLAR, CRP, CTLA4, CTNNB1, CYP2A6, FOXA2, HOXA10, MAPK8, NOS2, PDPN, PPARG, PTEN, SDC1, SKP2, STAT1, STK11, TIMP1, TNF, TP53, UBE2D1, XIAP
